Paper: PMC12239701
Source: Rummagene, which extracts columns of genes from supplementary tables. Genes are given as human symbols even where the study used another organism, and not in the table's order.

Column: IJLH-47-669-s001.docx-0-Gene
Genes (27): H1-2 BTG1 CCND3 BCL6 GNA13 H1-4 B2M BCL10 CD79B ID3 FOXO1 KMT2D ACTB CREBBP CDKN2A ARID1A CIITA ETV6 IGLL5 BCL2 ITPKB IRF4 CD70 CARD11 CD79A EP300 EZH2

Column: IJLH-47-669-s001.docx-0-Gene_1
Genes (24): PRDM1 PIM1 STAT6 NOTCH1 IGH NFKBIE MEF2B NOTCH2 CD58 SGK1 IRF8 STAT3 SPEN TP53 DTX1 SOCS1 UBE2A MYD88 PIM2 TNFRSF14 MYC P2RY8 TET2 TNFAIP3
